Paper: PMC12309726
Source: Rummagene, which extracts columns of genes from supplementary tables. Genes are given as human symbols even where the study used another organism, and not in the table's order.

Column: NIHMS2093615-supplement-Supplementary_Material.pdf-0-Gene_Name
Genes (13): AKT2, ARAF, BRAF, EGFR, ERBB2, LZTR1, MET, NF1, PIK3CA, RAF1, RASA3, RASAL2, TIAM1

Column: NIHMS2093615-supplement-Supplementary_Table.xlsx-SAINT_Output_4A_v_4B-PreyGene
Genes (997): AAAS, ABCC5, ABCD3, ABCF2, ABR, ABRAXAS2, ACACA, ACACB, ACLY, ACSL4, ACTB, ACTC1, ACVR1B, ADAM22, ADCY6, ADCY9, ADD1, ADD2, ADD3, ADGRL2, AFDN, AFG3L2, AGAP1, AGAP3, AGFG1, AHCY, AHCYL1, AHSA1, AKAP10, AKAP11, AKAP12, AKAP13, AKT2, ALDH1A2, ALDOA, AMOT, AMOTL1, ANAPC1, ANK3, ANKRD17, ANKRD26, ANKRD27, ANKRD52, ANKS3, ANKS6, ANO6, ANXA1, ANXA2, AP2A1, AP2B1, AP2M1, AP3B1, AP3D1, AP3M1, AP4E1, APBB1, APBB2, APPL1, APRT, ARAF, ARAP2, ARF3, ARF4, ARF6, ARFGAP1, ARHGAP1, ARHGAP12, ARHGAP17, ARHGAP21, ARHGAP32, ARHGAP35, ARHGAP39, ARHGEF2, ARHGEF26, ARHGEF7, ASAP1, ASCC2, ASCC3, ASIC1, ASNS, ATAD3A, ATG2B, ATP10D, ATP13A3, ATP1A1, ATP2A2, ATP2B1, ATP2B3, ATP2B4, ATP5F1A, ATP5F1B, ATP5F1C, ATP7A, ATP8B2, ATXN10, BABAM2, BAG2, BAIAP2, BAIAP2L1, BASP1, BCR, BIRC6, BLTP3B, BRAF, BRCC3, BSG, BUB1, BUB3, C1QBP, C2CD4C, C2CD5, CAB39, CACHD1, CAD, CADM4, CAND1, CANX, CAP1, CAPZA1, CAPZB, CARMIL1, CASK, CASKIN2, CBARP, CC2D1A, CC2D1B, CCDC88A, CCNB1, CCT2, CCT3, CCT4, CCT5, CCT6A, CCT7, CCT8, CD276, CD2AP, CD99, CD99L2, CDC27, CDC37, CDC42, CDC42BPA, CDC42BPB, CDC42EP1, CDC42EP3, CDC42EP4, CDCA3, CDK1, CDK14, CDK16, CDK17, CDK2, CDK4, CDK5, CEMIP2, CEP55, CHML, CHMP4B, CHMP7, CHORDC1, CHP1, CKAP4, CKB, CLCC1, CLINT1, CLNS1A, CNKSR3, CNN3, CNNM3, CNOT1, CNOT2, CNP, COPA, COPB1, CORO7, CPNE3, CPNE8, CPS1, CRCP, CRYBG3, CSE1L, CSNK1A1, CSNK2A1, CTDSP2, CTNNA1, CTNNAL1, CTNNB1, CTNND1, CTPS1, CTSD, CTTN, CUL5, CXADR, CYFIP1, CYFIP2, CYLD, DAAM1, DAB2IP, DAG1, DCAF7, DCBLD1, DCD, DDB1, DDHD2, DDX1, DDX17, DDX21, DDX39A, DDX3X, DDX5, DENND4C, DENND6A, DEPDC1B, DEPDC7, DGKD, DHX35, DHX9, DIAPH1, DIAPH2, DIAPH3, DLG1, DMXL1, DNAJA1, DNAJA2, DNAJC11, DNAJC6, DNM1, DNM1L, DOCK1, DOCK11, DOCK6, DOCK7, DOCK9, DPM1, DPYSL2, DPYSL3, DRG1, DSC1, DSC3, DSG1, DSG2, DSP, DST, DTNB, DVL2, DYNC1H1, DZIP1, ECE1, ECH1, ECT2, EDC3, EDF1, EEF1A1, EEF1G, EEF2, EFNB1, EFNB2, EFNB3, EFTUD2, EGFR, EHBP1, EHD1, EHD4, EIF2S3, EIF3B, EIF3C, EIF3I, EIF4A1, EIF4E2, EIF4G1, EIF4G2, EIF6, ELMO2, ELOC, ELP1, EMD, ENO1, EPB41, EPB41L1, EPB41L2, EPB41L3, EPB41L4B, EPB41L5, EPHA2, EPHA3, EPHA7, EPHB2, EPHB4, EPRS1, EPS15, EPS15L1, ERBB2, ERBIN, ESYT1, ESYT2, ETF1, EXOC1, EXOC2, EXOC3, EXOC4, EXOC7, EZR, F11R, FAM114A2, FAM171A1, FAM171A2, FANCI, FARP1, FARP2, FARSA, FASN, FBL, FCHO2, FCHSD2, FDPS, FERMT1, FERMT2, FGR, FIGNL1, FLG, FLG2, FLNA, FLNB, FLOT2, FLVCR1, FMN2, FNBP1L, FTSJ1, FUS, G3BP1, GAB1, GANAB, GAPDH, GAPVD1, GART, GCN1, GDI2, GEN1, GIT1, GLO1, GMPS, GNAI2, GOPC, GPATCH1, GPI, GPRIN1, GPRIN3, GRIP1, GSPT1, H1-2, H2AC20, H2AZ1, H2BC1, H2BC11, H2BC12, HACD3, HADHA, HADHB, HAUS1, HAUS5, HAUS6, HELLS, HLA-A, HLA-C, HLCS, HNRNPA1, HNRNPA2B1, HNRNPF, HNRNPH1, HNRNPK, HNRNPM, HNRNPR, HNRNPU, HRNR, HSP90AA1, HSP90AB1, HSP90B1, HSPA1B, HSPA4, HSPA4L, HSPA5, HSPA6, HSPA8, HSPA9, HSPB1, HSPD1, HSPH1, HUWE1, IARS2, IDE, IGBP1, IGF2R, IGSF3, ILF3, ILK, IMMT, INF2, IPO5, IPO9, IQGAP1, IQGAP2, IRAK1, IRS4, ITCH, ITGA1, ITGA2, ITGA3, ITGA4, ITGA5, ITGA6, ITGB1, JAG1, JAK1, JAM3, JPT2, JUP, KANK1, KIDINS220, KIF11, KIF5B, KIRREL1, KLC1, KPNA2, KPNB1, KRAS, KRT1, KRT10, KRT13, KRT14, KRT16, KRT17, KRT18, KRT2, KRT3, KRT4, KRT5, KRT6B, KRT6C, KRT77, KRT78, KRT8, KRT9, LAMTOR1, LARS1, LAS1L, LATS1, LBR, LDHA, LDHB, LEMD3, LGR4, LLGL1, LRBA, LRCH1, LRCH3, LRIG3, LRP6, LRPPRC, LRRC1, LRRC59, LRRC8A, LRRC8C, LRSAM1, LSR, LYPLA2, LZTR1, MADD, MAGI1, MAP1B, MAP2K1, MAP4K3, MAP4K4, MAPK3, MAPKAP1, MARCKS, MARCKSL1, MARK1, MARK2, MARK3, MARVELD2, MAT2A, MATR3, MB21D2, MCAM, MCCC1, MCCC2, MCM3, MCM4, MCM7, MDH2, MED23, MELK, MET, MICAL3, MID1, MINK1, MIS18A, MLH1, MMS19, MON2, MPP1, MPP7, MPZL1, MRPS27, MRPS34, MSN, MTHFD1, MTMR1, MTMR12, MTR, MVB12A, MYBBP1A, MYH10, MYH14, MYH9, MYL6, MYO1B, MYO1D, MYO1E, MYO6, NAP1L1, NBEA, NCAM1, NCKAP1, NCOA7, NDC1, NDRG1, NECTIN2, NEK9, NEO1, NETO2, NF1, NF2, NIBAN2, NISCH, NME2, NOL11, NONO, NOS1AP, NOTCH2, NPEPPS, NPM1, NTPCR, NUCLEOLIN, NUDC, NUDT5, NUMB, NUP107, NUP133, NUP205, NUP88, OBSL1, OCLN, OCRL, OIP5, OSBPL6, OSBPL8, OTUD7B, PA2G4, PABPC1, PABPC4, PACS1, PACSIN2, PAICS, PAK2, PAK4, PALD1, PARD3, PARD6B, PARK7, PARP1, PC, PCBP1, PCBP2, PCCA, PCCB, PCDH7, PCDH9, PCDHGB5, PDCD5, PDE8A, PDXDC1, PEAK1, PFAS, PFKP, PGAM1, PGAM5, PGD, PGK1, PGM3, PHB1, PHB2, PHGDH, PI4KA, PICALM, PIK3C2A, PIK3CA, PIK3CB, PIK3R1, PIK3R2, PIK3R3, PIP5K1A, PKM, PKN1, PKN2, PKN3, PKP2, PKP4, PLCB1, PLCH1, PLCL2, PLEC, PLEKHA1, PLEKHA5, PLEKHO2, PLK1, PLXNA1, PLXNB2, POTEJ, PPFIA1, PPFIBP1, PPIA, PPP1CA, PPP1CC, PPP1R15B, PPP2R1A, PPP2R2A, PPP6R3, PRDX1, PRDX2, PRKAA1, PRKAG1, PRKAR2A, PRKCI, PRKDC, PRMT5, PRPF19, PRPF8, PRPS1L1, PSAT1, PSD3, PSMA4, PSMC1, PSMC2, PSMC3, PSMC4, PSMC5, PSMD2, PSMD3, PSTPIP2, PTBP1, PTCD3, PTPN1, PTPN13, PTPN14, PTPN3, PTPRF, PTPRJ, PYGB, RAB10, RAB11A, RAB11FIP2, RAB13, RAB14, RAB18, RAB21, RAB23, RAB35, RAB3D, RAB3GAP2, RAB7A, RAB8A, RABGAP1, RAC1, RACK1, RAF1, RAI14, RALBP1, RALGAPB, RALGPS2, RAN, RANBP2, RANGAP1, RAPGEF2, RAPGEF6, RAPH1, RASA2, RASA3, RASAL2, RASSF8, RBBP4, RBBP7, RBM14, RBM39, RCC2, RCN2, RDX, RELL1, REPS1, RFC2, RFC3, RFC5, RFTN1, RHEB, RICTOR, ROBO1, ROBO2, ROCK2, ROR1, ROR2, RPL10, RPL10A, RPL11, RPL12, RPL13, RPL13A, RPL15, RPL17, RPL23, RPL23A, RPL24, RPL27, RPL27A, RPL28, RPL3, RPL32, RPL35, RPL35A, RPL4, RPL5, RPL6, RPL7, RPL7A, RPLP0, RPLP2, RPN1, RPS11, RPS13, RPS14, RPS15A, RPS16, RPS17, RPS18, RPS2, RPS20, RPS23, RPS25, RPS26, RPS27, RPS27A, RPS27L, RPS3, RPS3A, RPS4X, RPS5, RPS6, RPS6KA1, RPS6KA6, RPS7, RPS8, RPS9, RSPRY1, RSU1, RUVBL1, RUVBL2, S100A8, S100A9, SACK1B, SAR1B, SBF1, SBF2, SCAMP1, SCAMP3, SCARB1, SCRIB, SCYL1, SDK2, SEC13, SEC16A, SEC22B, SEC23IP, SEC24B, SEMA4C, SERBP1, SF3B3, SFPQ, SFXN1, SH3BP4, SHB, SHMT2, SHOC2, SHTN1, SIRT2, SLC12A2, SLC12A6, SLC12A7, SLC16A1, SLC19A1, SLC1A5, SLC20A2, SLC22A5, SLC25A1, SLC25A10, SLC25A11, SLC25A12, SLC25A13, SLC25A3, SLC25A4, SLC25A5, SLC25A6, SLC26A2, SLC29A1, SLC2A1, SLC30A1, SLC38A1, SLC38A2, SLC39A14, SLC3A2, SLC4A2, SLC4A7, SLC5A3, SLC6A8, SLC6A9, SLC7A2, SLC7A5, SLCO4A1, SLK, SMAD9, SMAP1, SMC1A, SMC2, SMC4, SNAP23, SNAP47, SNCA, SND1, SNF8, SNRNP200, SNRPB, SNRPF, SNTB1, SNTB2, SNX1, SNX17, SNX2, SNX3, SNX5, SNX6, SNX9, SPAG1, SPAG9, SPART, SPATA2, SPTAN1, SPTBN1, SPTBN2, SPTLC1, SRC, SRGAP2, SRP54, SRP68, SRPRA, SRPRB, STAMBPL1, STEAP2, STEAP3, STIM1, STIM2, STK10, STK11, STK25, STOM, STON1, STRADA, STRAP, STUB1, STXBP3, SUCLA2, SYAP1, SYMPK, SYNCRIP, SYNJ2, SYNRG, SYTL4, TAF15, TAF7, TAGLN2, TANC1, TAOK3, TARS1, TBC1D10A, TBC1D10B, TBC1D15, TBC1D24, TBC1D2B, TBK1, TCP1, TDRP, TENM3, TES, TIAM1, TIMM23, TIMM50, TJP1, TJP2, TKT, TLN1, TMPO, TNIK, TNPO1, TOP1, TP53BP2, TPI1, TRAP1, TRIM25, TRIO, TRIOBP, TRIP12, TSG101, TSPAN15, TTC7B, TTF2, TTK, TUBA1A, TUBA1B, TUBA1C, TUBAL3, TUBB, TUBB2B, TUBB4A, TUBB6, TUFM, TXN, TXNL1, UBA1, UBAP2L, UBE2O, UBXN6, UNC119B, UNC45A, UNC5B, UNC5C, UPF1, UQCRC2, USP11, USP15, USP24, USP5, USP7, USP9X, UTRN, VAMP2, VAMP3, VAMP8, VANGL1, VCL, VCP, VDAC1, VDAC2, VDAC3, VIM, VPS37B, VPS45, VPS4A, VPS4B, WARS1, WASF2, WASL, WDR20, WDR37, WDR48, WDR6, WDR83, WIPI2, WLS, XAB2, XIAP, XPO1, XPOT, XRCC5, XRCC6, XRN1, YES1, YKT6, YWHAB, YWHAE, YWHAG, YWHAH, YWHAQ, YWHAZ, ZC3HAV1, ZDHHC20, ZDHHC5, ZFYVE16, ZYG11B, ZYX

Column: NIHMS2093615-supplement-Supplementary_Table.xlsx-SAINT_Output_4B_v_4A-PreyGene
Genes (859): AAAS, AASDHPPT, ABCC5, ABCD3, ABCE1, ABCF2, ABR, ACACA, ACACB, ACLY, ACTB, ACTC1, ACVR1B, ADAM22, ADCY9, ADD1, ADD2, ADD3, ADGRL2, AFDN, AFTPH, AGAP1, AGAP3, AGFG1, AHCY, AHCYL1, AHSA1, AIFM1, AKAP11, AKAP12, AKT2, ALDH1A2, ALDOA, AMOT, ANAPC1, ANGEL1, ANK3, ANKRD26, ANKRD27, ANKS6, ANXA2, AP2B1, AP2M1, AP3B1, AP3D1, AP3M1, AP4B1, APBB1, APBB2, ARAF, ARAP2, ARF3, ARF4, ARF6, ARFGAP1, ARHGAP1, ARHGAP12, ARHGAP35, ARHGAP39, ARHGEF26, ARHGEF7, ARL1, ASCC2, ASCC3, ASIC1, ATAD3A, ATG2B, ATP1A1, ATP2A2, ATP2B1, ATP2B3, ATP2B4, ATP5F1A, ATP5F1B, ATP5F1C, ATP7A, AURKB, BAG2, BAIAP2, BAIAP2L1, BASP1, BCAP31, BCCIP, BLTP3B, BRAF, BRCC3, BSG, C1QBP, C2CD4C, C2CD5, CAB39, CACHD1, CAD, CADM1, CADM4, CALML5, CAND1, CAPZA1, CAPZA2, CAPZB, CARMIL1, CASK, CC2D1A, CCNB1, CCT2, CCT3, CCT4, CCT5, CCT6A, CCT7, CCT8, CD276, CD2AP, CD99, CD99L2, CDC27, CDC37, CDC42, CDC42BPA, CDC42BPB, CDC42EP1, CDC42EP3, CDCA3, CDK1, CDK5, CEMIP2, CEP55, CHMP4B, CHMP7, CIBAR1, CISD2, CKAP4, CKB, CLCC1, CLINT1, CLNS1A, CNKSR3, CNNM3, CNOT1, CNP, CORO7, CPD, CPNE8, CRYBG3, CSE1L, CSNK1A1, CTDSP2, CTNNB1, CTNND1, CTPS1, CTTN, CUL5, CXADR, CYFIP1, CYFIP2, CYLD, DAB2IP, DAG1, DCBLD1, DCD, DDX17, DDX21, DDX39A, DDX3X, DDX5, DDX50, DENND4C, DEPDC1B, DEPDC7, DGKD, DHX35, DHX9, DIAPH1, DIAPH2, DIAPH3, DISP1, DLG1, DMXL1, DNAJA1, DNAJA2, DNM1L, DOCK11, DOCK6, DOCK7, DOCK9, DPM1, DPYSL2, DPYSL3, DRG1, DSC1, DSC3, DSG1, DSG2, DSP, DST, DVL2, DYNLL1, DZIP1, ECE1, ECH1, EDC3, EEF1A1, EEF1G, EEF2, EFNB1, EFNB2, EFNB3, EFTUD2, EGFR, EHBP1, EHD1, EHD4, EIF3C, EIF3I, EIF4A1, EIF4G1, EIF6, EMD, ENO1, EPB41, EPB41L1, EPB41L2, EPB41L3, EPB41L4B, EPB41L5, EPHA2, EPHA3, EPHA7, EPHB2, EPHB4, EPS15L1, ERBB2, ERBIN, ESYT1, ESYT2, EXOC1, EXOC2, EXOC3, EXOC4, EXOC7, EZR, F11R, FAM135A, FAM171A2, FARP1, FARP2, FARSA, FASN, FBL, FCHO2, FCHSD2, FDPS, FERMT2, FGD6, FGR, FHL1, FLG2, FLNA, FLOT2, FLRT3, FLVCR1, FMN2, FTSJ1, FURIN, FUS, FXR1, GAB1, GAPDH, GART, GCN1, GDI2, GEN1, GIT1, GIT2, GLO1, GNAI2, GNL3, GOPC, GPATCH1, GPHRA, GPRIN1, GPRIN3, GRID1, GSPT1, H1-2, H2AC20, H2AC21, H2AZ1, H2BC1, H2BC11, H2BC12, HACD3, HADHA, HADHB, HDLBP, HEATR5B, HELLS, HLA-A, HLA-C, HLCS, HNRNPA1, HNRNPA2B1, HNRNPA3, HNRNPF, HNRNPH1, HNRNPK, HNRNPL, HNRNPM, HNRNPR, HNRNPU, HOOK1, HRNR, HSP90AA1, HSP90AB1, HSP90B1, HSPA1B, HSPA4, HSPA5, HSPA6, HSPA8, HSPA9, HSPD1, HSPH1, HUWE1, HYCC1, IARS2, IGBP1, IGF2R, IGSF3, ILF2, ILF3, INF2, IPO5, IPO7, IPO9, IQGAP1, IQGAP2, IRS4, ITCH, ITGA1, ITGA2, ITGA5, ITGA6, ITGB1, JAG1, JAK1, JAM3, JPT2, JUP, KIAA0040, KIAA0319L, KIDINS220, KIF16B, KIF23, KIF5B, KIRREL1, KLC1, KNTC1, KPNA2, KPNB1, KPRP, KRAS, KRT1, KRT10, KRT13, KRT14, KRT16, KRT17, KRT2, KRT3, KRT4, KRT5, KRT6B, KRT6C, KRT72, KRT77, KRT78, KRT8, KRT80, KRT9, LAMTOR1, LAMTOR3, LATS1, LBR, LDHA, LDHB, LEMD3, LLGL1, LMNB1, LRBA, LRCH3, LRIG3, LRP6, LRPPRC, LRRC1, LRRC8A, LRRC8C, LRSAM1, LSR, LYPLA2, LZTR1, MACROH2A1, MADD, MAP4K3, MAP4K4, MAPKAP1, MAPRE1, MARCKS, MARCKSL1, MARK1, MARK2, MARK3, MARVELD2, MATR3, MB21D2, MCAM, MCCC1, MCCC2, MCM7, MED23, MELK, MET, MICALL1, MINK1, MOSPD2, MPP1, MPP7, MPZL1, MSH2, MSN, MTHFD1, MTMR1, MTMR10, MTR, MVB12A, MYH10, MYH14, MYH9, MYL6, MYO1D, MYO1E, MYO6, NBEA, NCAM1, NCK1, NCKAP1, NCOA7, NDC1, NDRG1, NDUFAF2, NECTIN2, NEK9, NEO1, NETO2, NF1, NF2, NIBAN2, NISCH, NME2, NOL11, NOLC1, NONO, NOP56, NOP58, NOS1AP, NOTCH2, NPC1, NPM1, NUDC, NUDT5, NUMB, NUP107, NUP133, NUP88, OCLN, OCRL, OIP5, OSBPL11, OSBPL8, OSBPL9, OTUD7B, PABPC1, PABPC4, PACS1, PACSIN2, PAICS, PAK2, PAK4, PALD1, PARD3, PARD6B, PARK7, PARP1, PC, PCBP1, PCBP2, PCCA, PCCB, PCDH7, PCDH9, PCDHGB5, PCNA, PDE8A, PDLIM5, PDXDC1, PEG10, PGAM1, PGAM5, PHB1, PHB2, PHGDH, PI4KA, PICALM, PIK3CA, PIK3R1, PIK3R2, PIK3R3, PIP5K1A, PKM, PKN1, PKN2, PKN3, PKP1, PKP2, PKP4, PLCB1, PLCH1, PLD1, PLEKHA1, PLEKHA5, PLK1, PLXNA1, POTEJ, PPFIA1, PPFIBP1, PPIA, PPP1CA, PPP1CC, PPP1R15B, PPP2R1A, PPP2R2A, PRDX1, PRDX2, PRKAA1, PRKAG1, PRKCI, PRKDC, PRMT3, PRMT5, PRPF8, PRPS1L1, PSD3, PSMC1, PSMC2, PSMC4, PSMC5, PTPN1, PTPN13, PTPN14, PTPN23, PTPN3, RAB10, RAB11A, RAB11FIP2, RAB18, RAB21, RAB23, RAB35, RAB3GAP1, RAB3GAP2, RAB8A, RABL6, RAC1, RACK1, RAF1, RAI14, RALA, RALBP1, RALGAPB, RALGPS2, RAN, RANGAP1, RAPGEF6, RAPH1, RASA3, RASAL2, RASSF8, RBBP7, RBM39, RBMX, RCN2, RDX, RELL1, REPS1, RFTN1, RHEB, RHOT2, RICTOR, ROBO1, ROBO2, ROCK2, ROR2, RP2, RPL10, RPL10A, RPL11, RPL12, RPL13, RPL13A, RPL15, RPL17, RPL22, RPL23, RPL23A, RPL24, RPL27, RPL27A, RPL3, RPL32, RPL35, RPL38, RPL4, RPL6, RPL7, RPL7A, RPLP0, RPN1, RPS11, RPS13, RPS14, RPS15A, RPS16, RPS17, RPS18, RPS2, RPS20, RPS23, RPS25, RPS26, RPS27, RPS27A, RPS27L, RPS3, RPS3A, RPS4X, RPS5, RPS6, RPS6KA1, RPS7, RPS8, RPS9, RSL1D1, RTKN2, RUVBL1, RUVBL2, SACK1B, SAR1B, SBF1, SBF2, SCAMP1, SCAMP3, SCARB1, SCRIB, SCYL1, SEC16A, SEC22B, SEC23B, SEC24B, SEMA4C, SF3B3, SGCE, SH3BP4, SHTN1, SIRT1, SKP1, SLC12A2, SLC12A6, SLC12A7, SLC16A1, SLC19A1, SLC1A5, SLC20A2, SLC22A5, SLC23A2, SLC24A2, SLC25A1, SLC25A10, SLC25A11, SLC25A12, SLC25A13, SLC25A3, SLC25A4, SLC25A5, SLC25A6, SLC26A2, SLC29A1, SLC2A1, SLC30A1, SLC38A1, SLC38A2, SLC39A10, SLC39A14, SLC3A2, SLC4A2, SLC4A7, SLC5A3, SLC6A15, SLC6A8, SLC7A2, SLC7A5, SLCO3A1, SLCO4A1, SLK, SMAD9, SMAP1, SNAP23, SNAP29, SNAP47, SNCA, SNF8, SNRPB, SNRPD1, SNTB1, SNTB2, SNX1, SNX2, SNX3, SNX6, SNX9, SPAG9, SPART, SPATA2, SPTAN1, SPTBN1, SPTBN2, SRC, SRGAP2, SRP68, SRPRA, SRPRB, STAMBPL1, STARD3, STEAP3, STIM1, STIM2, STK10, STK11, STK25, STOM, STRADA, STRAP, STXBP3, SYAP1, SYNCRIP, SYNJ2, SYNRG, SYTL4, TAF15, TAF7, TAGLN2, TANC1, TAOK3, TBC1D10B, TBC1D15, TBC1D23, TBC1D24, TBC1D2B, TBK1, TCP1, TENM3, TES, THRAP3, TIAM1, TIMM50, TJP1, TLN1, TMCO1, TMEM201, TMEM33, TMPO, TNIK, TNPO1, TNPO3, TP53, TPI1, TRAP1, TRIM25, TRIO, TRIP12, TSG101, TSPAN15, TTF2, TTK, TUBA1A, TUBA1B, TUBA1C, TUBAL3, TUBB, TUBB2B, TUBB4A, TUBB6, TUFM, TXN, UNC119B, UNC5B, UNC5C, UPF1, UQCRC2, USP12, USP31, USP7, USP9X, UTRN, VAMP2, VAMP3, VAMP8, VANGL1, VAPA, VARS1, VCP, VDAC1, VDAC2, VDAC3, VIM, VPS33B, VPS37B, VPS45, WASHC2C, WASHC4, WASL, WDR20, WDR37, WDR48, WDR6, WDR7, WDR83, WIPI2, WLS, WWOX, XAB2, XIAP, XPO1, XPOT, XRCC5, XRCC6, YES1, YKT6, YWHAB, YWHAE, YWHAG, YWHAH, YWHAQ, YWHAZ, ZC3HAV1, ZDHHC20, ZDHHC5, ZFYVE16, ZFYVE9, ZYX
